Paper: PMC8949274
Gene lists read by software from the paper's tables and supplementary files (Rummagene). Names were converted to human gene symbols, whatever the organism studied; row order is not kept.

Column: toxins-14-00177.nxml--Protein
Caption: involved in transporting or interacting with uremic toxins is presented in Figure 2 and **Table 1**  Cell membrane transporters that interact with uremic toxins and drugsSLC22A6SLC22A7SLC22A8SLC22A2SLC22A3SLCO4C1SLC20A1SLC20A2SLC34A2SLC47A1SLC47A2ABCG2ABCC2ABCC4
Genes (8): SLC47A2 SLC47A1 ABCC4 SLCO4C1 ABCG2 SLC22A7 SLC20A1 SLC22A8
